Paper: PMC9297641 (part 44 of 92)
Source: Rummagene, which extracts columns of genes from supplementary tables. Genes are given as human symbols even where the study used another organism, and not in the table's order.

Column: 12920_2022_1306_MOESM3_ESM.xlsx-GO_gene_sets_used_in_the_GSEA-Unnamed_103
Caption: Additional file 3. GO and KEGG gene sets used in the GSEA
Genes (1302): RAC1, DPH1, GALNT3, HUWE1, PPT1, GNPTAB, PCSK1N, SOD1, CACNA2D4, SLIT2, ATR, RABEP2, TAL1, EIF5A2, MTHFR, GPC1, HMGCS1, SPHK2, LOXL3, CAPN3, MINPP1, TDRD7, VDAC1, TMPRSS13, COL4A1, TSC2, AP4B1, DNM1L, DECR1, UACA, NTRK1, ITPR1, MTMR2, ATF6, PDGFB, SART1, TRAK1, RBX1, DPM1, DNMT3A, CTNND1, PCDH12, MIDN, EBF3, NTRK2, RPS25, ACTG1, KCNE1, TRIM46, BTK, CAT, RASIP1, KIF11, CCDC47, OXTR, CTDSP1, SSR3, ALDOA, GCNT2, ACACA, LDLR, PBK, YY1, NSUN2, GK, TTC12, ITGB4, ERAL1, NPY2R, WNT3, MAPK1, IRS2, TAF3, FUT5, OGT, ARF6, GRIK5, PSMA5, PSPH, SLC6A9, OSBP2, RNF125, DKK1, BMP5, MDK, PEX10, GOLGA8A, TEAD2, ADIPOQ, ALMS1, STAT6, MED25, PLA2G2A, MLH1, CPNE6, PTN, KEL, GPC4, ONECUT2, SLC16A2, MCTP2, BACE1, CBFB, MEF2C, RFXAP, ACE2, DTNBP1, TNPO1, STT3A, GSK3B, SYT5, CRTAP, LCMT1, HLA-DPA1, MAP3K3, EXOSC4, ROM1, RARB, TGFBR2, TPM2, LSM4, PTPRN2, CHRNE, WDR26, PPM1J, TNFSF18, SRY, BRD7, GALNT2, SCARF1, RTN4R, HSPBP1, EPB41L5, JUNB, UNC119, TUBA1A, IMMP2L, FIS1, GGA1, SYCP3, TNFRSF13C, ANKRD39, IDH1, TTR, SDHD, AAAS, COG5, KRTAP10-2, BCOR, ALX3, FAT4, MAOB, SNTB2, CAV2, DONSON, PTPN22, PIGT, PSAP, CD68, MCOLN2, CDC25A, DCHS1, TRAF5, TNIK, POMT1, PEX7, PQBP1, TSEN34, BNC1, PFKL, FANCA, MBD5, CCR2, GRAP2, GCNT1, SCARB2, EIF2AK4, LMNB2, IFT172, IFIT5, IL12A, AUH, SULF1, HRAS, MAK, GPR149, OR1J4, DHX37, RTEL1, OR51I1, PAM, CRNN, BCL2, UROS, IFT80, PRDM2, GAS6, TLN1, C12orf57, FAIM, CKAP5, ACTB, AKR1B1, RTTN, SULT1A3, JAM2, MFN2, SLC67A1, UBA52, SLC39A1, BAZ1B, RPS27A, AKAP8L, GSN, SPRY2, YOD1, TXNDC5, RPLP1, PSD3, MATR3, CXCL3, SDHC, FTSJ1, TCN1, NMT1, PDGFC, LIMA1, MLC1, PLA2G2D, HOOK3, DCN, CFHR1, GLRX5, HECW2, PAFAH1B1, PSME2, SLC5A2, LBR, COMT, UMOD, PEX16, HM13, ZYX, PDE4A, POLR3A, RUVBL1, SFRP1, TBL1X, CLDN16, DHX38, NDUFAF1, ARL3, PDE4D, OR8K5, MYD88, PARD3, TGFBR1, CNOT12, NUS1, NFKB1, FAM3A, TERT, COQ2, GRN, TWIST2, TNNT3, SEMA3B, IFNA10, AGL, KCNB1, CDK5RAP3, STXBP1, HLA-DRB3, TCF4, PCNA, STUB1, YIF1B, NTN1, SYT11, DHH, PORCN, HTR2A, GBF1, STK11, PAPSS2, GBA1, NTNG1, PIGY, NARS2, PSMC1, GRB2, PRRT2, TNNT2, IL18, GFRA3, PPARA, TMEM98, SGPL1, SLC39A13, HLA-B, APC, EFEMP2, MTRR, TMF1, PFN1, NF1, DKK3, HSPA2, GNA14, MSX2, MYC, OR2A1, ATP6V1E2, MAP4, RBPJ, PREPL, BCKDHA, CEP152, VCL, MADD, PLEKHF1, ALAD, MESP2, GATA2, TBCD, RBM10, SFTPD, PHYH, TP53, APOA2, FRZB, IFT88, CCL14, PSEN2, GMFB, PKD2, FGF13, ENPP1, SDC1, TMSB4X, BLOC1S3, STK38L, NRAS, ERCC5, ODAD4, LYN, ROCK2, HADHB, BUB1B, IMPDH1, HCLS1, RAB8B, HBB, LAMB2, GRIN2A, DMGDH, PIGL, BBS7, PAK3, PTPN6, MYL2, HSF4, ACSL4, BTRC, NOG, BMPR1A, SERGEF, VPS35, ACTR5, ACR, KLC2, RPL27A, RNF20, FERRY3, STOX1, BDKRB1, BCL9, NONO, GMPPA, ZDHHC17, NR1H2, DLAT, BMP7, FGD4, GPS2, AZU1, BAG3, PSMB1, SHROOM4, LINS1, RPL35A, CCL5, FBXO10, ATP6V1G1, DYNC1LI1, COL7A1, XPO5, BCL2L1, DNAJC15, MAP2K5, SLC34A3, HLA-DRB5, NNT, GSTM2, MAN2A2, CLPB, DDX23, MYH3, TSPAN15, GNAS, ETV3, GTF2H5, MT1X, GNPAT, ANAPC7, UBE2O, MAP3K4, IL4R, GNA11, NDN, SMARCD1, SLC25A27, MMP2, RAB21, KCNIP2, RPS15A, TYMS, ICMT, EPHB6, DMAP1, ERCC4, CLIP1, OCIAD1, LRP6, STX11, TUBB1, NUP62, PPP6C, DPY19L2, CASP10, IFT140, PLOD1, KCNMA1, OPA1, RBMX, MAX, HHEX, ERCC2, SRI, TRPC6, SCG5, UBE2V2, ACVR1, IFNG, DAZ3, CHD4, MAFB, GLA, IL7R, VAC14, ADAMTS13, TRIP11, SMS, FZD9, SNX27, ANTXR2, NDUFA1, CXXC5, DST, LGALS3, MYOC, SDHA, THAP7, CLIC3, HCFC1, ISLR2, EHBP1, PLS3, RAD51, MEOX1, ADAM9, HIF1A, PRKX, SPINK9, SWAP70, NAPG, PPP2R5D, CUL7, MSH2, MTMR3, FBP1, SCYL1, P2RX2, METAP1, EXO1, BCL2L13, SREBF2, BRSK2, HDAC4, MYO5A, GFI1, COL11A2, PTPRZ1, TRIM67, CNOT1, CDC27, RPLP0, MAP2K2, RHOQ, LETM1, SMYD3, MCM3AP, IL10, SNCA, DOCK7, ARAF, CTSC, OPN1MW, EDARADD, ADM2, LZTFL1, CD84, PSMD11, BACE2, UGP2, KIR2DL4, MEIS1, DAZ2, BDNF, ADAM7, PRKAG1, CDC73, LTBP4, OR52L1, SPRY4, IGFBP5, TCN2, CDKN2C, NOVA2, KIF3C, AKT1, EPHB2, CBLB, PHPT1, RNF121, MKLN1, PSMA7, BECN1, FDFT1, POLD2, PIK3R1, IGFBP6, NOTCH1, HSD3B7, RYR1, GAP43, PSMB7, NEK8, SLC44A4, PPP4R1, PDK2, OIT3, TRAF6, SGTB, MAP1B, WDR73, OASL, NDUFS3, ICOS, DNAI1, CREBBP, RUNX2, LAPTM4B, SGSH, ABCB11, SNAP23, ARV1, NOTCH2, MAP2K1, MYB, WNT5B, LMX1B, ITGB1BP1, MLLT10, ZNF365, TAS2R43, TNFRSF1B, ERRFI1, PGAP1, CLCF1, TBC1D24, MYOZ1, LEP, ARHGEF2, SMC3, NTHL1, SH3GLB1, RNASE3, REN, ATP1B3, EPHX1, ALG14, INS, ASB2, MUSK, PRKCZ, TAF9, IL5, MMP1, VEGFA, TRAF2, FBXO5, CYP26C1, LAT, LMO4, ACTN2, PLA2G12A, B3GAT1, ZNF609, YME1L1, RAD9A, SLAMF1, PCK2, HNF4A, C4A, TRAF7, ASTL, PEX12, SLC35C1, CCNB1, HMBOX1, TRIM68, FGF9, BFSP2, RAD54L, PFKM, KIF7, RORA, NDUFAB1, MIF4GD, PTPRC, DDX51, HSDL1, NUMA1, CASQ1, P2RY1, EXOSC1, SPRED3, TP53BP1, UBE3B, PSMB6, UBE3A, PEX1, PRPF3, VPS11, RPL24, ACSL1, PRKG1, PRELID1, B3GAT3, HCK, SNX4, SYNJ2, DLD, NSD1, TAC3, SEMA6A, HADHA, OTUB1, ISG15, ATRX, SURF1, IL21, TFB1M, PGM3, CDK10, SLC10A2, SCNN1B, ARF5, SLC17A7, TCIRG1, ADAM17, SLC2A1, MAP3K7, CCL19, ACADSB, EPB41L4B, MVK, SLC39A4, MACF1, TRIO, DALRD3, RAB9B, RAB5C, EOMES, PDXP, TRPV2, GPSM1, FKBP10, ZIC2, ARL2, SRPK2, BCHE, EFNB1, TIAM1, SNAP25, NBL1, NF2, CCND1, ARC, CDH23, WT1, WNT16, RNASEL, CHRNG, PTGS2, POMGNT1, DMPK, IPMK, OPTN, NFX1, PHACTR4, XCR1, FMNL1, ITM2C, FCGR2C, BID, CCND2, KIF5B, SLC25A20, TRAF3, PYCR1, FAH, PIM1, RHOG, IGF1R, PRKCQ, ETFA, PURA, PRKCI, AIP, GRIN2B, NDUFS1, NPHP4, POLR1C, VANGL2, FASTKD2, ALG11, PSMD12, TATDN2, SLCO3A1, NIT2, PSMC2, UVRAG, PMAIP1, PDCL3, GABRD, PTPN23, GPRASP1, FCGR2B, WNT7A, LYST, RPL39, UGDH, CEACAM1, HOXB6, ITCH, MTM1, RPS27, PPIL1, SLC19A1, POLR2G, RIMS2, APCS, CD22, TK2, CDKL5, TBX3, PTRH2, PSME4, NRGN, CNOT7, FBXO7, SCARB1, RB1, TLR9, ABCA1, TAF6, IL6R, OBSL1, INSR, TREH, CRTAM, BMP2, MRPL43, CDKN2B, ANXA5, COG8, GDNF, PTGES2, ZCCHC9, ABL2, DPYSL3, KLHL20, EVC2, SMARCC1, MORC2, SMAD4, AVEN, POF1B, MIER1, CYFIP2, SUPT6H, POLG, CAMK1, FRMPD4, KYNU, PRKACA, KPNA1, EIF2AK3, ASNS, NR1D1, LEMD3, EEF2K, ZBTB1, FLNA, MECP2, PSMD9, HLA-DQB1, ILK, MEFV, CTNNBIP1, PIK3CA, ACSL6, CCNB1IP1, ATP6V0E1, FGFRL1, TPP1, LARP1, MKS1, HMGA2, GREM1, RPL14, GAA, CLIC6, CAV1, APP, EEF1A2, RAD21, ANTXR1, SAV1, PEX19, NR4A2, TPRKB, INSC, MAP1A, ACP5, GRHL1, HDAC2, TMEM67, ATP7A, USP44, TSPY2, PTEN, ZC3H14, PRKCE, CD19, SEMA4G, PLSCR1, PIM3, FGFR4, UBE2Q1, ATP1A3, UCN, CA4, FXYD2, FGF19, DZIP1L, PHLDB2, KISS1, RET, KCNK9, RERE, GABRA4, DYNLL1, PPARG, ATAD3A, DPM2, BLOC1S1, FXR1, ITPR2, TAS2R16, PML, FUCA1, ACTN4, CTCF, PDE3A, CRKL, SCP2, SLC4A1, TERF2, WDR74, FOXQ1, LMAN2L, AFF4, TREM2, SLC25A12, SUCLA2, HSF1, PFDN5, B4GALT3, GBA2, TLK2, HOXC6, SPTBN2, CAMK2G, SPHK1, VCP, CD33, ATF4, MYO9A, MYOD1, HAVCR2, RPS19, NUAK1, SEMA5A, FURIN, SNIP1, PRKAA1, RAF1, GIT1, KPNA2, ATP1B2, SKIC2, IRF2, KLF10, ITGB1, SSR4, NUPR1, ZFR, DISC1, ANKS6, MAML1, SLC4A8, LAPTM5, KCNJ14, CNKSR2, PPP2R5A, EMILIN2, ICAM1, TEX264, PDHA1, ULBP1, CYP27A1, RFPL1, SASH1, KRAS, NCF4, COL1A2, FANCD2, RFC4, CTR9, TBP, SLC16A3, FHL1, SEMA3A, KEAP1, L3MBTL3, TESC, RYR2, SEH1L, HMGCL, POU2AF1, PROK2, MAPK4, SATB2, YWHAE, SLC8A1, CRADD, ACACB, ADAMTSL2, RICTOR, KCNJ1, UQCRFS1, MCC, NKX3-1, SCN1B, WWOX, RPS7, GMPPB, CRB2, SPN, SYK, HSP90AA1, MOV10, BRAF, KRT7, C4BPA, IDH3A, CNTNAP2, APOF, IKBKG, IFT20, VPS18, PSME1, ADAMTS10, TBX20, ZFP36, IDUA, COPA, PMM2, SPATA22, FADS6, SNRPD3, RAB23, CLASP2, SHH, WAC, MED12, TEK, LRFN4, GNRH1, RAB38, GPC3, SKI, ITGA6, NLE1, HIVEP2, ITSN1, HK1, UBE2A, CDK5RAP2, STARD5, WIPF1, SAMHD1, IRF5, POLA1, MRPL1, CASC3, PAX2, PSMA2, STX7, SIAH2, INHBB, VPS4A, KPTN, CALM2, MYH7, IRGM, LTK, SLC9A6, VHL, FAM111A, TNFSF15, ERBB2, MMP14, NUDT11, NTRK3, AP4S1, MAPK10, SCFD1, EXT1, KIF23, ELOVL4, HSPG2, AMHR2, ATP1B4, MRAS, TTN, HPN, PLOD2, SIRT1, TAF13, DOCK5, PTGFR, SEMA3E, DCTN4, MYH10, RASGRP1, PHIP, SHMT2, FANCG, KCNAB2, CACNA1E, OFD1, VEGFB, ACVR2A, PRKACG, BRCA2, HESX1, NID1, PTK2, PCDHA5, JMJD1C, RETN, CENPO, ATP2B3, SRP54, BUB1, HSPA1A, FLI1, SLC30A10, NIPBL, KRT1, PRMT6, LRPPRC, RPL10, MTMR9, RPL41, HMOX1, EHD3, HAPLN2, ISL1, WNK1, PLA2G3, OR6Q1, SELP, SLC39A14, FER, PHKG1, RYBP, PRDM8, DMXL2, FOXJ1, OR52E4, MRPL13, NRG1, SLC12A6, HOXC4, ESR2, ZNF142, PSEN1, GTPBP4, PLA2G6, MTMR12, DCC, RIN2, FOXF1, CLDN14, RNF14, ATM, IKZF3, CABP4, AKTIP, MS4A1, CXCL16, KLHL22, CDC5L, SH2D1A, KIAA0586, MRPL24, AVPR1A, CD44, OVOL2, NUCLEOLIN, FGB, SH3GL2, CRIPT, TNFRSF13B, MPV17, DBNL, WNT10A, LLGL2, CHN1, PYCARD, RPS27L, SECTM1, S100A9, ENO3, STXBP2, DLL1, PDHB, PSMB4, NCAPG2, PTPN3, TSPO, HOXD13, HKDC1, COL13A1, FOXRED1, SLC5A3, RNF135, NEUROD6, ALS2, AKT3, SMCHD1, EIF4ENIF1, DYRK1A, CANT1, NR1H4, FBXL3, HDAC9, OTX2, ENPP3, MTHFD1L, NDUFV2, KLHL7, TNFAIP1, RAB1B, HORMAD1, LTBP3, DNAJA1, HLA-C, ABCC6, FOXC1, TAF4, VEZT, SYP, BIRC5, CXCL5, TP53INP2, SMAD3, PRKAR2B, UBQLN2, FBXW11, PFKP, RLN1, RHOBTB2, LRP1, ECHS1, CENPM, RPL18, SNX15, TRIP13, KIF13A, POLDIP2, DNMT3B, ODC1, PRKACB, RBM15, PPAT, MRPL39, TNIP3, SOD2, TOPORS, UPF3B, GPR148, UBB, PPP1CB, MAPK8IP2, RAPSN, ARL6IP1, MMP9, SLC25A1, BGN, SNX3, ALG13, BBS9, MAD2L2, DYRK3, IFT52, MNS1, HMGB3, PREX1, MKKS, TREX1, PRDX2, GSTP1, MDM4, GBE1, CDC42, POP5, SLC6A4, FXYD1, SMPD2, EED, PHGDH, PER2, FBXL7, GDF5, PIGQ, MYBPC3, PDE8B, PAK1, RNF168, NDUFB11, ILDR1, CCT5, FZD2, METTL3, KLRK1, TF, PPP1CA, IL6, CD1D, ATF5, GAK, KCNQ1, BTC, TAX1BP3, ITGB5, BLM, P2RX4, MAPK8, LRRTM3, PPP2CA, SET, NTF3, KCNN3, PDSS1, PFN2, C3

Column: 12920_2022_1306_MOESM3_ESM.xlsx-GO_gene_sets_used_in_the_GSEA-Unnamed_104
Caption: Additional file 3. GO and KEGG gene sets used in the GSEA
Genes (1308): PIF1, TOR1A, DMPK, KCNJ16, FTO, RAD17, GATM, TRAPPC2, DHX16, PSMB7, KISS1R, BAG3, STAG2, KCNK6, AMIGO2, ANXA5, DYRK2, ITM2A, RP2, PRKD2, RPS7, PDGFRB, ST6GALNAC4, COQ2, LRRC56, SIRT2, GBF1, SLITRK3, DHCR7, SRGAP1, NIN, NR2C1, HMGCR, EIF2AK4, LGMN, FLT4, SEMA5A, RPS10, BRIP1, DDX11, USP44, SERP1, FMO1, GPR6, SMCHD1, G6PD, HMOX1, ATP6V0A2, RHBDD1, YBX2, MAPK3, FOXJ1, LIPA, CHRNG, RNASEL, ZMPSTE24, BCL2, TERT, HSP90AB1, TUBB8, MYB, GUSB, C2, MLH1, PIN1, SNRPE, B3GALT6, NMI, POLR1B, RYR2, PIWIL1, RGR, POLR2H, SLC9A7, SVIL, TNF, LRP1, NUP214, HCK, GSN, TYROBP, AXL, LEP, CARD11, PANX1, CA2, FANCC, MCM3AP, APOC1, FBXL20, PIGY, OR9I1, ITGB4, COTL1, YTHDC2, RRM2B, SH3BP5L, C12orf57, IQGAP1, NPPA, GRIA2, FZD5, UBQLN1, SDCBP, MYL2, SLC30A10, SMN1, RPS6KB1, ALOX5AP, ITGB8, TMEM38A, TPM1, STX11, RAB8A, EFTUD2, RTP2, PFN2, PLOD2, ANAPC11, PINK1, HS6ST1, CCL20, STXBP1, RORC, GLRX2, GNPTAB, RNF113A, AEBP1, NLRP1, GMNN, POF1B, GCG, FGF1, THBD, SNED1, PTPN22, ZC3H11A, SLC35E3, NAB1, GPC3, HP1BP3, LAMP1, ANKRD26, GSK3A, EEA1, BANF1, NR4A2, PDLIM1, KCNK4, TRAM1, MTMR14, FANCM, TBX6, ERCC2, SRY, OR1J1, ITGA2, FUCA2, DALRD3, GRK4, DLD, SYT11, CENPF, CD2, DPF2, IQSEC2, CPSF1, NLGN1, NTRK2, MMP2, CNOT2, ADPGK, PRDM1, PKD1, PARN, RSPRY1, HACE1, RDH12, POM121, WDR1, FAM111B, MID2, PEX12, SPAST, NSDHL, TPR, SLC17A5, ASNS, LRTM2, SKIC2, SOD1, LBP, PSMB2, CCR1, ITGB2, PRKACA, SMARCAL1, FLI1, ATAD1, HLA-DPA1, GRIK2, LHX5, PHLDA1, BRSK1, HLA-DPB1, MICAL1, C3, AQP1, GPC5, B4GALT1, PROKR2, UBA52, NUS1, ATP6V1A, PTGDS, IFT140, CALR, LRRC19, KRAS, BRAF, SP100, C1QBP, SPATA7, ITGB3, NPTN, ATAD3A, FRAT2, ARFGAP1, GUCY2D, RIMS3, PTGER1, ALOX12, ABL1, PRB3, GNA11, PIGG, TFR2, MYH6, MPP1, FGFRL1, ROM1, HLA-E, VPS37C, CDK5, CIB2, MAF, RUFY3, ACTL6B, KIT, PRMT8, NEK8, MAPT, EREG, IFNG, NDUFA11, RPS28, MEIS2, FXR1, SOX18, PRDX5, KCNN3, PHF2, MTA2, ZNF81, EP300, GCDH, ALDOB, CASP3, WNT1, MAP3K5, PECR, STXBP2, RAB21, LAP3, MYO1C, VPS16, YOD1, SOX10, TGFB3, HTRA2, PASK, CANX, TRIM62, SYT3, PKD1L3, MECP2, HGF, AGRN, OPRM1, HMGCL, TRIM8, RB1CC1, IRS1, PTK2B, PRDX2, XPR1, ARF6, OR8H1, ANAPC1, ACSL4, LMO4, BMP2, PSMB8, MAP4K4, TBX21, RAB11B, HLA-F, PIGK, SCARB1, ARHGDIA, PPP1CC, HTRA1, NOTCH4, GGCX, SIRT6, ZBTB20, CYBB, IRF6, RPL36A, EEF1A2, PEX13, KYNU, LRP6, TAF1, OPTN, TRIB3, BAHD1, NPM1, ALOX5, BAK1, HDGF, CACNB3, IDS, PAK2, WDR73, HOXA5, PROK2, GSTP1, VIM, FHL1, KIF14, ANXA3, RAPSN, KY, HEY1, CLN8, SUCNR1, SNCA, REN, PQBP1, NDUFS2, ASPH, METTL3, TGDS, SLC16A2, CD36, SORL1, LTBP3, COG8, GTF2H5, TPI1, TFRC, BFAR, TRAPPC4, DDHD2, MNDA, ROCK1, HSPD1, PARP16, UBE3A, OGG1, PSMC3IP, WNT3, LEPR, FARS2, DYM, GP1BA, TMEM70, MPZ, IL1B, MLH3, IL6ST, NEDD4, BUB1B, DYNC2LI1, GANAB, INPP5D, POR, ZNF408, TP53RK, IGF2R, PALLD, POMC, IGFBP2, ATP1B1, PENK, DOCK7, SULT1A4, BCL2L12, B3GAT3, L2HGDH, MAP2K2, AUH, CLSTN3, RNASET2, CD207, STAU2, BRCA2, MAK, NAB2, CBL, RPLP2, HOXB7, RYR1, LEF1, CRLF1, TRIM34, PDLIM3, ATXN3, AMMECR1, NUSAP1, SMAD4, PSMC2, PHKG2, SKI, PPP1CB, PTPN2, UCN, NOTCH2, MT2A, BUB3, PLA2G2E, OLR1, NFKBIL1, RREB1, CABP4, CPEB3, OR2M4, PSAP, FLNA, SYNJ1, ARHGEF12, PPP2R5D, TLN1, GOLGA7, CTCF, PMM1, LDB1, CCL16, ALOX15, KRTAP10-5, KNDC1, PDPK1, ZC3H14, LIPK, TFCP2L1, PLEK, KCNG2, TMEM79, POU4F1, IFT74, ATP6V1D, CAMK2D, ATP6V1E1, GRIN2B, TAF9, MAPK1, FGF13, SMS, WAS, ESPN, SH3BP4, KLF13, APOA1, LTBP4, WNT7A, WAC, PPP1R3E, PHKA1, MEFV, PDP2, MDH1, SRC, TUBB3, FXYD3, SOCS1, KRT9, RELN, AAAS, PLA2G3, LAMB3, PTPN11, NLGN2, NBN, GSTM3, SLIT2, P2RY12, DNAJC5, RAB26, GPC4, AKT1, PDGFD, PHGDH, ACTB, DONSON, PLSCR3, MTHFD1, CD74, RBM22, HLA-C, ERBB2, PTPN23, GBE1, SIGLEC10, CD28, RNASE4, HCLS1, PSMA3, NUP153, SMAD7, LPIN2, AIP, BDNF, BCL10, CDC42EP4, APEX1, DCLRE1A, TAF10, PPP1R3A, SCNN1A, ATP1B3, DNAH5, SLC18A1, POMT2, CDC6, ITGB1, YY1, ZSWIM6, SLC25A20, RAF1, IL6, BLK, GNAS, C4A, CAV1, RECK, JPH2, COL7A1, TFG, ST3GAL5, PCSK6, ICAM1, S100A6, METTL2A, FBXO9, PDK3, PSME2, FOLR1, PSENEN, NOX4, BRD4, CACNG8, NPHP4, AP2S1, RHOQ, REST, TMEM50A, UBE2L3, GABRB3, DHCR24, BANP, FSCN1, APOL3, ATP2A1, IRF1, NF2, SLC25A45, PAX7, RENBP, SBF1, RARB, NEUROD2, CDH1, PITX2, CDC14B, PRKCA, SPTB, FDFT1, COQ7, SDHC, CYBA, LAPTM4A, DDX41, CAPN3, THRA, PTGR3, JAK2, CXCL12, RPS6KA5, PICK1, PTPN4, HSPA1A, RPL23, SLC39A4, CORO1C, P2RX1, ILK, PPP1R9B, MN1, HMGB1, HPGD, VCL, NONO, KTN1, USP28, CHFR, DENND1A, IFT20, PSMA2, CRTAM, TWIST2, FUT6, GPAM, SLC35A2, ZIC2, RAD1, GRB2, LTA, KIF1B, NUF2, YEATS4, GABRD, LRPPRC, FANCD2, MFN2, WNT16, RPL28, LRRC30, TRPV6, ELL3, HAVCR2, S100A12, TCF3, SCN1B, SLC33A1, CCL5, TOMM22, CHRM3, TAT, BSCL2, INVS, MLYCD, SNX3, SOX4, LETM1, CDC20, FGFR4, ALOXE3, MACF1, GPS1, PDHA1, TUBA8, OR2AG2, PMP22, ABHD4, TLR9, PIGS, TRIB2, PTPRO, ASXL2, EZH2, ALDH18A1, MAN2B1, COL13A1, PTEN, CAMTA2, ABCG5, NCF1, HYI, RUNX2, GNAI2, TNFRSF13C, FFAR2, ANGPTL6, MADD, EIF2S3, VPS4B, RRAS, ELOVL4, KRT17, MUSK, CHD4, POLG, TPM2, WDR19, TLR4, MTHFR, CCNA1, RUNX1, NFKBIA, HSPB1, KCNQ2, LATS1, NGFR, USP25, CALM3, PSMA6, DNAJB11, POLR1D, DNM1L, PIGT, GSTZ1, NR2E1, LIMK1, MAP1B, KCNE3, COL5A1, CASP8, HECW2, HERC1, CD3E, INS, IFT52, IFT88, CAT, RIN2, RPS9, ATP2B4, STX1A, PDE4B, ATP6V0D1, CFH, WNK1, ABCB10, MYO9A, ALDH8A1, TAF7, TRAF3IP2, ATG4B, IARS2, ERF, GBP1, PSMD12, RPS3, HSPA8, LYN, APOBEC3G, RYR3, BLOC1S3, ROCK2, NDUFB1, KCNJ2, SUMO2, HAS3, INSR, KLHL24, KIF5A, CALCA, GUCA1B, PAK3, IL10, GSTM2, CAV3, NOS1, PHYH, DAZ2, STIM1, SIN3A, IGFBP7, STK39, CDKL5, EDA, ZFYVE26, GGA1, ISL1, ARL6IP6, RILP, B4GALT2, PSMB1, FBN1, RPL35A, NCOA1, GUCA2A, AMACR, MBD5, IGFBP1, FANCF, ATP6V1E2, RAB11A, LCK, PCCB, NOTCH1, CAD, SERPINE1, PPP2R1A, HIF1A, C5, FBXO7, TF, PYGL, GAN, ALCAM, SAFB2, PTK7, WWOX, TNFSF18, MBD2, RBM10, POT1, POLR1E, USP7, EXOSC3, PSMC3, SLC24A2, COBL, TP53, PBX1, PARD6A, PSME4, SNIP1, OFD1, RPUSD4, LDLR, ACACB, PA2G4, TCF4, SLC13A5, FOXC2, KALRN, ELMOD2, RAD51, CNKSR2, PSEN1, MTM1, FCGR3A, EEF2K, SETD1A, MAPKAPK2, SLC19A1, TAF4B, DICER1, FLT3, CCL2, TFDP3, SETX, PRNP, ABCB11, PPARG, TWIST1, TESC, KLHDC2, VAPA, PIK3CA, ZC3H12A, TM7SF2, GLA, OR52E5, GDNF, TSSK4, PCDHA4, CDC42, LMBR1, CTBP1, PIGZ, HSP90AA1, ELOVL2, MEN1, RPL26, PAK1, CBR4, ABHD5, POLE, OBSL1, EXOC7, DMXL2, KCNMA1, BRSK2, MYD88, MYCBP2, PTPRC, FBXO4, PURA, CASK, SPHK2, SMG6, F2R, TSC1, UCP1, LCMT1, HLA-DQB1, EPB41L5, ELN, G6PC3, VDR, DKC1, SLC2A3, RAB3A, ABCC1, COASY, BMP6, ELOVL5, ACSBG2, CPNE5, OR51I2, TXK, AK2, GAS1, MRPS22, SEMA6D, PEX5, ATXN2, IL25, CCBE1, SLC16A7, CDT1, TACR3, C4BPB, DIP2A, DYRK1A, CDC25C, ZCCHC4, PAXIP1, RAC2, PINX1, MED25, DUOX1, PHF23, HDAC4, GDF5, IL4R, UNC93B1, TGFA, HIVEP2, CDKN1C, SECISBP2, MTMR8, RPLP1, SEMA3G, ABCA1, AURKA, IMPDH1, MAN2A1, CERKL, SCO2, CLCN4, IL12RB1, NUMA1, LMOD3, KCNK3, MARK4, MED12, IFIH1, STAT2, NSUN2, HEMK1, UBE2T, UBC, PLA2G10, VAMP2, INPP5E, ADIPOQ, CUL4A, TMEM97, KCNAB2, PSMD13, TRPM7, CUL7, GCLM, PLA2G4A, ATF3, TRIM68, MTMR3, KLRC2, RFC5, SLC6A6, SCAP, AHCY, NDUFA13, PSPH, MAB21L1, DMD, EVC2, KLF11, SIRPG, CELSR1, PRDX1, PTN, TSPYL5, TGFB1, SUV39H2, MTMR9, TBL1XR1, ARFIP2, HRAS, GFPT1, TPX2, RAB11FIP2, WASL, TNFSF10, CLCN7, ATRX, GJA5, ATP7A, POLD1, CTNNBIP1, PPP1R9A, PACS1, CBX4, HCCS, RPS26, ZBTB7A, NCAPG2, TMPO, NTRK1, CXCL14, SLC5A3, PRKDC, VIP, COMT, NUP37, RIMS2, PSMD4, CFHR2, ANK3, JUND, PIK3R5, SMO, SNAP25, KRT16, FOXRED1, OPRD1, ENPP7, DHX38, TK2, AIRE, TMOD3, RPL11, ACP5, UBE3B, TRIM25, KPNB1, CFL2, TRAF6, POLB, TERF1, DBNL, DUSP16, NAPA, STX16, PSMB9, BST2, POLR3A, SWAP70, HECTD1, RAB34, DNAJA4, NR3C1, HLA-DOA, C1QA, PGAM1, PPCS, KCNMB1, HMGA2, RPH3AL, NARS2, HTR7, JPH4, WNK3, FXN, HOXC10, ACADS, NEFL, RBBP8, GPR101, KLK1, ACHE, SLC25A24, RIN3, TNFSF4, APAF1, SLC7A1, ATP13A2, PCCA, FGFR3, NT5DC1, BIRC6, VDAC1, SYAP1, BAX, REV3L, PYCARD, SART3, MOCS1, MYBPH, TCF7L2, F2RL1, SBDS, ARC, MYH11, CD81, CALCOCO1, PSMF1, PEX3, SP1, BBS4, TMEM87B, MTHFD2L, GH2, TREM2, SNX10, UGP2, RLN2, NRAS, AP3D1, LOXL3, COL6A3, MAT2A, DGUOK, RNF125, SMAD1, MYCN, FKBP8, TBX18, TULP3, DEGS1, HTATSF1, DYNC2H1, MC1R, AKAP8L, NBEAL2, PIP5K1A, CHMP5, GPR179, FBL, SMAD6, VAMP1, BCAN, FADD, PPARA, FOXC1, PANK2, VPS11, SLC23A2, RIF1, SLC2A1, NCF4, TICAM1, MAPK8IP3, FOXP3, TIMP2, DYNLT1, PKP1, LST1, MRPL44, ATP7B, RAN, SLC25A4, PPP1R15B, MYF5, GATA3, RPL41, GBA1, RPL10, LMNA, PRKAA1, SHH, SH2B1, ABTB1, WIPI2, MAPRE1, NAGA, CD177, PLEKHA4, RAC1, ACD, IGF1R, SLC11A1, SLC4A4, PKD2, ACADVL, HSPA5, ENPP1, USP49, SPTBN4, SLC3A2, RPS15A, CHRNA10, MAPK7, HOXC6, HSPA1B, CLN5, NAIP, LTBR, STAT4, PEX14, USP8, SLC25A1, ERCC8, PFN1, KRTAP4-12, CPT2, DDHD1, WDR55, NODAL, MITF, CD209, MAST3, RNASEH1, PRDM8, HDAC6, LPL, LGALS9, NUDT15, ITSN1, SPAG1, DKK1, DVL1, CTNNB1, TRIM32, SLC25A19, EHD2, ETFB, IVL, ANG, PARL, PLXNA3, PSMD10, IFT57, B4GALT7, NPAT, RETN, ITPR3, GALT, AUP1, POPDC1, PRKCZ, PRKAG2, ITM2B, YME1L1, TBX3, TNNT1, NOX1, MKRN3, SMARCD1, MLLT3, OSBP, CAMTA1, CDK8, TARDBP, ESRRA, FGA, DSP, TGIF1, CLN3, SKIL, IFNA13, PHACTR4, MECR, SNX12, MMP14, NDUFAF1, CHD7, KDELR2, IL12A, TMEM67, CPAP, KISS1, NFKB1, SURF4, COL4A1, RARG, PIGA, PSMB5, GABRA5, MMP9, BMP7, TGFBR2, MORF4L2, EED, RPL30, ACTG1, GIT2, ITGA6, POU2F2, USP38, NCOR1, KLC4, GAA, TTN, OSM, MTMR2, ATP6V0E1, OPA1, MTNR1B, JMJD1C, DVL3, SPIB, PCYT1A, SPTBN5, MAP2K1, NHS, SLC34A3, EIF2AK3, GRN, GRIN1, SMC3, ARID1A, LMLN

Column: 12920_2022_1306_MOESM3_ESM.xlsx-GO_gene_sets_used_in_the_GSEA-Unnamed_105
Caption: Additional file 3. GO and KEGG gene sets used in the GSEA
Genes (1289): SCARB1, SPARC, SEC61G, BAK1, SPIRE1, FBXW7, STK11, HPN, COL4A1, EBP, ATM, LAMA1, PSMD13, LAMP1, GAS6, PCMTD2, PSMB3, BBS2, GPKOW, SLC25A1, HK1, KRT10, SLC39A6, GPR107, SPATA2, MERTK, CDC20, GPT, RPS24, PRPF19, GABRA2, BANF1, KIR2DL4, TUBGCP6, RPGR, RPS15A, CCNB1IP1, FGFR3, BMP7, GMFG, TTC7A, TRIAP1, CD74, EHD3, FBXO6, CD46, ZDHHC1, HSD3B7, GP1BA, SPI1, SLC2A3, NLK, IFT140, PRKCE, GLI3, SOCS7, HMGB1, PPP2CA, TRPV6, ACVR1B, TPM1, CDT1, AURKAIP1, ZBTB7A, CRLF3, FGF9, PRNP, SMARCAL1, MID2, CDCA3, GATA2, RRM1, P2RX2, TAF5, SH2D1A, WWOX, RPA1, TRIM46, AZU1, FKBP14, TLR10, ABCB6, WDFY3, AVP, CNOT8, TXN2, PEX16, TBX3, PRSS12, ACVR2A, COG7, BLM, ELOVL3, SLC11A1, NOVA1, ANXA2, ITCH, TRPM4, TNNT2, EXT1, HLA-G, MAP1LC3C, PTPRA, SAMM50, PSME1, GALNT10, GRIN2A, FLT3, SPHK1, CSF2RB, NLE1, FSCN1, TRAF7, NPPC, PYCARD, RREB1, PRKAG2, ITGA2B, MYL6, PSMC4, SLIT2, L1CAM, XPR1, DDX11, NIN, IL4, SMAP1, FGB, CENPE, EDNRB, NMNAT1, HDAC6, CD247, TSLIG1, PLEK, RHOBTB2, STAC2, RPS27, WNK2, PGM2, ARHGAP1, CCND1, SPOCK2, TLR3, AUH, IARS2, NCOR2, BUB3, PRKCH, TMEM38A, TNRC6C, JUP, NR3C1, KCNK1, ACTN2, RTN4, FLI1, CTSC, NHS, MYOT, PLN, CALCA, MTMR9, EHHADH, KIFAP3, DHCR24, SLC12A2, BMP2, S100A8, TBC1D14, POLE2, IFIH1, TARDBP, PEX7, MUC1, CD96, PGAM2, FUT4, PRKCQ, FBN1, NFKBIA, HOXC10, ITGA7, SAA1, ALKBH5, DISP1, PKLR, GABRA6, PTPN1, WNT10B, EXOC2, BECN1, HLA-B, GAB2, HYAL3, SLC2A1, YWHAE, OR8J1, RNF170, EIF2AK3, MGAT1, UCN, NUP85, HOXA7, PRKAR1A, TRPV4, SNPH, PRKCA, CYP26B1, FTSJ1, IQGAP1, RNF126, SASH1, RAD54B, RIPK2, PSEN1, GLI1, VAMP1, ACTR6, SEC61A1, RPL27, PARD6A, NGFR, MDK, ENC1, PHYH, DCHS1, USP21, HSP90B1, NUP133, NUP153, B4GALT1, DVL3, IL15, NCOA3, VHL, GPRC5B, ATP6V0D1, IL27RA, F8A3, OR4X1, NADK, NFATC1, DNAJB2, FLNB, PLCH1, IL6R, WRN, FANCC, SART3, WT1, DISC1, ARMC5, TSEN34, PYCR1, APP, CNKSR2, PIGX, ITGB3, HUWE1, CACNA1A, SH3KBP1, RAB3GAP1, UBE3B, CDC42, PIGB, JUN, FOXP1, NBN, CD4, RPGRIP1, DPT, RB1, PPP1R3A, IDI1, GALC, ATP7A, HLA-DPB1, NGLY1, ABL2, ENY2, DOCK7, TOMM40L, ASPH, FLNA, HRAS, OR52D1, XYLT1, BOK, CASP8, BLK, TBP, TIPARP, SNX14, PSMB6, PPP1R3F, RUNX3, MST1, MAL, PMS1, ALMS1, GPR143, APC, OSGEP, AP4S1, DAG1, RET, NPHP1, COASY, RHOT2, GRAMD1C, CD79A, CLCNKB, SATB2, LMBR1, PFN2, PDK4, IRF6, NNAT, DCC, YTHDF2, ARHGAP30, TGM2, CLEC6A, CCNE1, CLSTN1, ATP2B1, SPTLC2, MAP3K4, CNTNAP1, MEFV, LEP, PALS1, IGLL1, GABRD, PSMB9, JMJD1C, MID1IP1, BCAS3, PPARD, P2RY1, POLD1, KLRD1, MECR, B3GNT5, MAPK3, RAN, ICAM1, COL14A1, SLC25A24, BCOR, VPS16, EED, XYLB, MYC, ATXN2, PRKAG1, ESRRB, FABP5, SNX6, PIP5K1B, TNFRSF1B, ERAS, HLA-DOB, PDE4C, MAPK8IP3, EFNB1, SLC13A5, JAG1, ESR1, ZDHHC4, P4HA1, IQCB1, VPS39, KLHL22, MAP1B, TAF9, LPP, HSD17B4, CUL3, SCNN1G, PPHLN1, VAMP8, MAB21L1, CYP19A1, SERP1, NPM1, OSGEPL1, RPL36A, SMN2, MEF2C, RBX1, FBXL3, MTFMT, MRPL45, CREBBP, NUP155, CD209, OSTM1, NOTCH2, TGFBR2, KCNN1, GUCY1A2, PPP1R3D, RPS2, RAD51, KRTAP27-1, PURA, SMAD6, IGF1R, ZW10, SLC5A5, ATF4, LZTS2, B4GALT6, TAF11, CD151, INVS, RPL14, ANXA1, SLC35D1, MAP3K1, DMPK, HS6ST1, CCL3, POLR3A, ZDHHC7, OTX2, RBM4, CHRNG, TLE1, SETDB2, CARD11, USP33, NCF1, MED25, GMNN, F11R, DKC1, AKT1, BACE1, PIK3CA, NSDHL, IFT80, ACE2, USP27X, NFKB2, STXBP3, ABCG8, DOCK6, SIRT1, USP8, SUMO1, NUP188, ENTPD7, NDUFS3, TWIST1, PAK1IP1, ANGPTL6, KALRN, SLC38A5, SCRIB, MAP2K5, MYF6, STXBP1, RPS15, CASQ1, POM121, RPS10, IFNG, KCTD17, CCL5, SFTPC, PICK1, IFT88, ARRB1, SNRPF, KRTAP10-8, NQO2, TGFB3, TGFB1, MAPK8IP2, FKBP10, DVL1, ITGB1BP1, MTA1, AIP, ARHGEF7, LRP5, SERPINA1, POLR2I, FANCA, HMOX1, MYH7, HMGCS1, IRF8, RAD21, SOD1, PTPRH, WIPF1, WNT11, BMP1, GPD1L, GPS2, MSH3, ARK2C, NF1, CDKL5, GDAP2, PUS7L, SQLE, SREBF1, L3MBTL3, LDLR, MSRA, KPNA2, SPTA1, TRIM44, ATIC, ARSB, FNBP1L, ANAPC2, KRAS, FRMPD4, KCNQ3, BDKRB1, FABP7, RIPK1, SLC35A2, SEMA3B, PKD1, RGN, STXBP4, GNS, SLC4A1, PGAP1, EPB41L5, GAS1, CEP63, FBN3, TCF7L2, HLA-DPA1, IL12A, ANGPT1, MYH11, RPS28, KLRC4, SMUG1, SOX10, ZC3H12A, PPP5C, HLA-A, TRAF2, MTBP, NSFL1C, PHKA2, STX16, CD83, DPM1, FPR1, TRPS1, MEOX1, IL17RD, ACLY, PRSS3, RICTOR, PLSCR4, ABCC6, VPS11, DNM3, IFT52, KLHL21, OR6V1, SERINC5, NDUFB2, UBE2N, TNFRSF14, ALOXE3, STYX, PLA2G6, USP47, PORCN, DNAH1, TNIK, SLC22A4, SETBP1, ATAD3A, ACTR10, NSUN2, ENG, PIP5K1A, CYP17A1, FGD4, PACSIN3, CAT, C4A, RCC2, NEDD4, SEMA4A, CPNE6, DBNL, PDE4D, CRLF1, MYBPC3, SNRK, GPC3, TNFRSF1A, BTK, ARL3, JAK2, SYK, PSMB8, RTEL1, CSPP1, WNT7A, FLRT2, MAN1B1, RHOA, HHEX, PFDN1, BTBD3, CALM1, IGFBP3, HSP90AB1, PEPD, TP53, CCNK, RNF8, HIRA, RBM10, PALLD, PRRT1, COMT, CLEC7A, PLOD2, SLC2A8, MADD, NRBP2, C12orf57, STUB1, CYFIP1, PIGT, GHSR, PROS1, PSAP, AAAS, IER3IP1, NR1H4, RBM8A, RFWD3, MECP2, PSMD5, PTS, DNALI1, ANLN, GATA1, PDGFRA, ATP6V1F, ALG14, DICER1, LY6G6C, RAB11A, KCNMA1, RSPO3, ATF3, PPP1R2, SYF2, PRKAA1, TNKS2, RARA, IL12RB1, IFT172, CBFA2T3, AURKA, SARM1, TERF2IP, TERT, SAMD9, MAP4, EGLN1, ACD, TK2, MGA, RGPD1, RFXAP, SMO, GNA11, SAMD9L, GJA5, GTF2H5, ODAD4, FOLR1, CRTC1, RNF125, ROCK2, RPL11, NFKB1, ZNF473, CPNE3, GIT1, MYD88, GNAS, NTRK2, PRPF3, GHITM, TMOD1, SLC15A2, RAB43, ESPN, FZD6, DPH1, CSNK1G1, RAC2, CEP164, CAMK2B, BCL2A1, PCBP2, POLE4, TMEM38B, EPOR, HOXC13, ACSS2, PPP1R1B, MSX2, RARB, RASAL1, LEPROTL1, SRC, TRH, KRTAP1-5, ADA, LIMK1, SERPINE1, DLL1, ATP6V1B1, MYO1C, AGRN, FURIN, RPS27L, MTM1, NENF, PIN1, NR1D2, MAN2B1, DUSP6, HDAC2, TGDS, RBBP4, KCNMB1, USP7, TFRC, CNBP, PCDHA2, CYP4V2, CHMP2A, GBA1, PTAFR, PTGER2, RHOQ, PSMA4, FBP1, MYH9, PPP3CA, PARP14, ERCC8, COG6, KIF5B, VEGFA, STAG2, ACSL5, MINK1, RAD51C, FKRP, WBP2, FXR2, ID2, AEBP1, SEMA4G, NIPBL, RPLP2, TSC2, PIGQ, ITGAM, ODC1, OTUD3, CAMK2G, HIF1A, AGPAT2, JPH2, DKK1, CDCA7, RELA, ETFDH, SCD, MAD2L1BP, ZFYVE26, REPS1, NOX1, KCNJ5, MCM8, ELOVL6, HOOK1, PLCG2, SLC10A3, CACNG1, KPNB1, MAP3K9, SCN1B, SLC20A2, FXN, ELMOD2, LRP1, CD59, PTPN11, HCFC1, KCNQ1, SMAD5, MGMT, SRA1, COL5A1, REL, POLE, ARID1A, TINF2, BICD2, FBF1, RARRES2, ATP2A2, ARRB2, FOS, YY1, SPHK2, ZDHHC21, HLA-DQA1, CTDP1, GLCE, RIGI, CAV1, RAB14, HMGA2, CDC34, ACTG1, IL10, PCSK5, C1QBP, MIDN, PAK3, ACADVL, TRIM24, IFNA14, LBR, PNPT1, RIN2, RAB23, SNRPN, NOG, THOC1, CCL2, DCN, POMT1, DPAGT1, IFT57, AP3B1, PHLDB2, SNCA, LRRK2, STK3, PYGL, ASXL2, ZNF219, TNC, GSTM4, BCL2L12, EXT2, GUSB, PSMB2, ZNF408, DMRTA2, TTC12, ZFP41, SLC18A2, BSCL2, MYH3, MAPK8, SIRT2, STAT2, MYO18A, RYR3, RPL10, USH2A, DDI2, CBX8, WNT2, COL6A3, STX7, POLG, SMC3, VPS25, ERCC2, MLX, MC1R, GDAP1, YTHDF1, MRAS, MDFI, CD38, WNK3, SUV39H2, RNF168, MINPP1, STOX1, NDUFB8, F2RL1, UNC13A, CPT2, TERF2, INPP5F, B3GALNT1, DUSP21, SESN2, LAMP2, SRP54, IRS1, SPAST, PSMD12, HSPA1B, NPHP3, RNASE1, CD40LG, MBD4, CHN1, MBTPS2, NAB2, IVD, RETN, NCAPG2, TGFBR1, YWHAG, USP32, ZBTB20, SOX18, SPRY4, SPATA7, KLF15, PPP2R3C, XK, CASK, SLC33A1, FANCD2, MAPK1, YWHAB, PPBP, ATP6V0A2, SHH, DACT1, UCP2, NF2, MYSM1, EXOSC1, MCPH1, PRTN3, CLEC4A, PEX6, SMARCA4, EFTUD2, NONO, ETHE1, NUP62, FHOD1, RPS19, FOXC2, CXCL12, KLK2, NUP107, STOML2, PLVAP, NR4A2, JARID2, AMMECR1, MAX, UBAP2L, WDR1, LETM1, CELSR1, RANBP2, PSMC3, DNMT3A, ZDHHC9, PCK2, RYR2, DOCK8, ATP10A, GDI1, PIGA, SORL1, MYB, SIX4, MAF, AIFM1, EHBP1, PGLYRP1, ABL1, CRKL, ATP1B2, IL1RAPL1, CCR1, PIGO, STK16, TYROBP, APOC1, ARHGEF18, NETO2, MAGEL2, SELENBP1, EBF3, RPLP0, GCH1, POU2AF1, GNPTAB, FZR1, MAP7, LIG4, HPGD, PTPN7, PAPSS2, PRKDC, SFRP1, ITGA2, DRC4, TNFSF4, KCNMB4, JUNB, TIMP2, RAB11B, TFDP1, SBF2, AHCY, VEGFB, RIT1, OR52B6, ANXA6, LINS1, VIP, TCIRG1, SOX4, TEX10, MX1, PSMA7, TRIM26, PFN3, OXTR, BCL6, GRK5, PIK3R1, TBK1, LCMT1, HOXB9, CCT3, SDC1, RUNX2, OPRM1, APOA1, TLK2, MACF1, PLEKHA1, FZD2, SLC25A3, PSMD11, KRT6A, IL27, MED12, METTL5, SKI, COPA, KLC2, SOX8, PEX19, NUSAP1, GATA4, STEEP1, SEC24D, SLC23A1, BMPR2, PRG2, KLHL13, CCL21, ENPP1, SLC6A7, MMP21, ALG1, IFNW1, CDC50A, SS18L2, CDY1B, P2RX4, STIM1, MMP26, MTHFD1, KIF7, TARBP2, CENPO, CLPB, WNT16, DPF2, FYCO1, SLC30A10, SGCA, CCM2, EHMT1, RNASE6, IDUA, INSR, PARN, CANT1, CNOT12, NCOA1, WNT1, DLX4, PTEN, LFNG, SLC6A18, SBDS, RTN4R, SSB, BRIP1, UBE2A, S100A11, UBE3A, PPM1A, FDFT1, PMM2, EVL, ATP6V0D2, AZGP1, PDHX, PAX2, ULK1, TPR, CXCR3, IMPDH1, STX1A, SIN3A, COQ7, BRCA2, CLSTN3, SLC26A6, MUSK, GNG4, MKKS, RPS7, BMP5, SNX10, OR1S2, KLF11, CLASP2, EVX1, WDR37, BRCA1, DCX, NFIX, MCM2, IL1B, SLC22A6, BLOC1S1, MRPS34, ANAPC11, FGD6, MMP3, TRIM32, ARFGEF2, AXIN2, TRMT1, CDK8, BTNL2, BIN1, ALG12, KIT, SLC37A1, DZIP1L, PDXP, RPL5, KLF13, BMAL1, EXOC7, FHL1, EHD4, PHLDA1, JPH3, PRKCG, TRAF3IP2, FXYD2, P2RX1, FOXE3, BRAF, CAPN1, RND2, COL11A1, RNF40, HRH1, NFKBIE, HESX1, TEK, PEX10, FOXE1, LARP1, MKRN3, HDAC4, SMARCD1, BPI, LEMD2, PTPRJ, LAMB2, BTG1, PLEKHA4, ATP1B3, FEN1, NCBP1, NARS2, GCAT, RAF1, CHMP7, FOXB1, B2M, BMPR1A, HEY2, LDB1, OR7A17, IRF3, WDR19, PSMD1, SLC6A8, TCF4, TNF, EEF1A2, NR2F2, TGM3, PDPR, THOC5, CHMP5, SEMA3A, TNR, HLA-F, PTRH2, NUS1, ITPR3, CFL2, MYO9B, FUT7, ARSG, RERE, IL7R, PPP1R15B, SURF1, LRRC8A, TAC3, ZIC2, ATP2B4, MLC1, CPA5, NR1D1, PTN, RPL29, PSMC6, CCL19, RAC1, PCCB, PQBP1, TKT, EDN1, VIL1, GLA, FANCF, BST2, POLR1C, GFM1, TYMS, LEMD3, NXN, MAB21L2, RENBP, FIGNL1, GRIN2B, SNX5, POLRMT, SPINK6, SLC29A3, WAS, NEDD4L, NPPA
